Paper: PMC13638297
Source: Rummagene, which extracts columns of genes from supplementary tables. Genes are given as human symbols even where the study used another organism, and not in the table's order.

Column: gutjnl-75-10-s011.xlsx-tnf-Unnamed_0
Genes (1163): PPARG, SDC1, TMEM37, SMPDL3A, SLCO5A1, NPC1L1, ZMYND15, PLEKHA4, NCAM1, HSD17B13, PLK3, TRPC5, GK, LIPG, PRLR, CPNE5, GPD1L, SLC1A3, FGFR4, RORB, GNG7, ANGPTL1, SLC16A3, HBEGF, PML, FBXL16, SLC22A2, FRMD4A, ADH4, PRSS36, TNFSF18, ALDH1A3, TMEM156, USP54, DOCK2, DTX3L, MRGPRX3, MMP11, TGM2, ADAMTS15, TRIB2, ADH1A, KLF17, MOV10, IL27RA, SOHLH2, TNFRSF18, IFIT1, FAM131B, CAMK1G, APLN, ADAMTS19, TNFRSF1B, CLDN1, CALB2, PTPRB, TBC1D9, ICAM1, AHNAK2, STARD4, SHC4, GPR37L1, FAM131C, SLC7A8, PTGDR2, MEDAG, SLFN12L, GPRIN3, IL18R1, PRRT1, CDS1, GBP1, MAF, SLC7A2, CSF2RB, IFIT2, SAMD3, STOX1, FBXO39, SHISA3, SERPINE1, ELF3, GABBR2, MYD88, CRABP2, HEYL, DAPP1, PDZD2, GATA6, NTSR1, KIRREL3, TSPAN18, DRAM1, PCDH1, CTTNBP2, CSF3, TMEM130, RTP4, RSPO2, GJD3, CNTN1, FAM171B, RGS20, RND1, PDPN, CD302, KRTAP1-5, SLC37A1, HEY1, GOLGA8F, TTLL6, ADAMTS9, HMSD, SLC28A3, HLA-C, P2RX2, CCDC192, IRAK3, SCN3A, ZFHX2, ART4, MMP10, FMO3, TRAPPC3L, CDKN1C, AKAP6, PHLDA2, VASH2, TMEM74, CSRNP3, SLC38A4, GPR160, SLC22A23, PKD1L1, HTR1B, SMTNL1, CNGA3, SERPINB2, EIF2AK2, IL17C, SPNS2, TRPA1, PSMB9, TRHDE, CCRL2, TMEM150B, LAP3, ADGRD1, LMO2, PMAIP1, CXCL16, CYP39A1, GALM, RTN4RL1, RGMA, CFAP263, CD40, IL33R, COX6B2, GNG4, TNFRSF9, CYTH4, SLC43A1, RASD1, SLFN11, GDF7, CD82, KIT, OASL, SLC31A2, IDO1, TOX2, CDON, C3orf80, PLOD2, CCL11, PARP10, FTCD, IFITM1, HERC5, CFAP161, TREM1, BEST3, CIMAP3, DACT2, C11orf96, SP100, DPT, CYP24A1, PLXNA4, CDKN2B, PLAT, PPFIBP2, ADGRE1, MAP2, SUCNR1, ELOVL3, AK5, ZNF704, GLDN, MICB, ROS1, NOS2, FRAS1, NEURL3, SLAMF8, LFNG, MACC1, TOX, TRAF3, MOB3B, FILIP1, KCNB1, CEACAM1, MUC22, PDE3B, EBI3, SQSTM1, LSS, NAV3, SLCO4A1, SLC41A2, CH25H, ROBO1, BTN3A2, ATP1A2, BATF2, MBP, MLPH, DOK7, PARP12, APOL4, IL7R, CD24, PTGES, CD80, ANK1, GLI1, CD34, PECR, RNF112, IFI35, TCIM, CLDN16, ZNF365, PCGF5, IL15RA, SLC2A5, P2RY14, IGFBPL1, LAMB4, TMEM132D, TRMT9B, ARHGEF16, PTPRE, SLC8A3, TRABD2A, ABTB2, GRIP2, PSME1, CASZ1, STUM, ALDH1A1, ATP13A3, THEMIS2, KLHDC7B, ATOH7, KCNJ15, TPD52L1, TLE6, LHFPL1, SDK2, SLC47A1, GIPR, RGN, EPSTI1, ART3, ETV1, MXRA5, GRIA1, C1QTNF1, PCDH17, INMT, PALMD, SPHK1, MVD, STAC, APOBEC3G, NRCAM, OR2I1, SMPD2, IFNGR2, BMP7, LRRN4CL, PPIF, ANXA3, GRIN2A, TAPBP, RAET1E, CFB, NGFR, LRCH1, IL18BP, AKAP19, AIFM3, RASGRP3, CMTM8, IGSF3, COLEC10, EEIG2, SAMHD1, RNF207, ARMH1, NIPSNAP3B, EREG, C5orf46, NCCRP1, OGN, SRPK3, NKD2, IL6R, GPRC5B, TRIM16, CYP27B1, IL1A, ETV7, TNFSF10, FOSL1, INHBA, CFLAR, HSD11B1, NCEH1, IL15, EGLN1, TMEM150C, F2RL2, FILIP1L, CCDC169, TNFAIP6, BATF3, FBXO6, TMEM200A, SIPA1L2, SLA, KLF15, BMP2, CHST2, IL34, CIMAP1B, TNFSF4, ALOX15B, RAB7B, CCL2, ZCCHC2, FGF9, PCSK9, PCDHGC5, NT5C1A, ERAP1, HES4, DEPTOR, TNFSF15, ST3GAL5, LAD1, CCDC152, CHRNA1, MRPS24, CLSTN3, BCL2A1, CD38, ITPKA, ESM1, ZNF625, FAM171A2, PLCD4, MX2, APOL3, ABCA13, TCF21, PDE5A, IP6K3, NFAM1, TUBA8, DENND5A, RUNX3, KIAA1217, LONRF2, GBP2, MRGPRE, ERICH2, TMEM140, UCN2, ARID5A, TTYH2, IQGAP2, GPR88, HRH2, EGLN3, PRDM1, CD69, CSF2, ADM2, CACNG8, IL33, GBP6, SMTNL2, HPGD, FRZB, NLRC5, COL6A6, GPR37, LAMC2, PPM1K, ASB5, SPX, C1orf226, KRT18, MOB3C, INSIG1, DDX60, ZNF366, SAA2, MAOB, BTC, HSD17B6, CYP7B1, BTN3A3, BIRC3, BHLHE40, CCL5, SCAMP5, RARB, TNFRSF11B, TFPI2, HIVEP2, RND2, ANGPT4, TMEM178A, CAND2, MMP13, PFKFB4, MCOLN2, AQP3, NUAK2, P2RX6, ICAM2, FAXDC2, GADD45A, CYLD, JAKMIP3, CLEC7A, WIPF3, HLA-B, CSF1, KIAA2012, ASPN, NPAS2, COLEC12, ZNF185, IL12RB1, TNFRSF10B, GREB1, ANK3, ENPP5, NFE2L3, TLDC2, COXFA4L3, C7, NPPB, TNFSF13B, CLEC3B, IRF7, MAPT, CXCL11, TIFA, UNC93B1, GPLD1, PPP2R2C, CR1L, NECAB2, SLC15A3, PRAG1, PIEZO1, ETS1, PGBD5, PRDM6, ZBTB8B, PSMB10, NPTXR, FBXW10, COL22A1, PTCH1, KLK10, PRIMA1, PTP4A3, TEX11, LRRC49, CDHR3, CHST6, TFR2, CD248, RAPGEF5, NRP2, GUCY1A1, UBE2L6, IKBKE, MPP4, KCNK3, POU5F1, APOLD1, RHCG, IFI27, NXPH3, RNF125, NCOA7, MEP1B, IL32, GBP3, HLA-DOB, CCDC169-SOHLH2, DNER, WNT2, ABCA4, BTN3A1, EPHB6, TNFAIP2, GBP5, S1PR1, CFTR, SAMD5, POPDC2, MYB, RASL10B, LPXN, INHBE, TLR2, CALHM6, ADGRL4, AGRN, VNN1, CRB2, PGA4, POU2F2, NIM1K, BID, IFI6, ERBB3, ELFN2, GPRC5C, CDX1, THBD, IFNAR2, LGI4, SSTR2, SLC39A14, CXCL6, RBM20, CCL7, SSX2IP, PNPT1, STXBP5L, SULT1C4, SMAD9, NOD2, EGFR, TNXB, CTNND2, TUB, MMP25, PIK3CD, TRIM69, KCNAB3, KCNF1, NKPD1, DIRAS1, AKR7A3, CILP2, OAS1, AMPD3, UBXN10, GPR20, TEKT3, TLE4, GIMAP8, AFP, FRMD3, SEMA3B, GLT8D2, VAT1L, PPL, KCNK12, IFI44L, FST, FAM107A, NDNF, NEDD9, SLFN13, CXCL12, CNTN2, CTHRC1, USP18, IL6, ALDH1B1, TLR6, TYMP, CYS1, PGLYRP2, TNIP1, VEGFC, AK4, FAM135B, HMCN2, SYNGR3, BTG3, ISG15, PLA2G4C, ENC1, EPB41L4B, NGF, DENND1C, CORO6, BMF, MYCL, CHN2, MYLIP, RELB, MT1M, CLEC4E, TTPA, ZC3H12A, CABP1, WNT10B, DRD4, GMPR, SETBP1, ACSL3, GP1BA, SMCO2, PXT1, MICAL2, SYBU, TAP1, PIK3AP1, SEMA3C, FOXD4, ARL9, GSAP, FMO2, GRB14, KY, CXCL9, OLR1, SHROOM2, MMP9, OSBPL10, PPP2R2B, BCL6B, MGAM, KCNU1, ATP6V1G2, NCAM2, RASSF2, IL4I1, LCP1, PLXDC1, APOL1, PDGFRL, LCE1C, CLMB, PDLIM4, PDK4, CCR4, CXCL3, TNFAIP3, SLC26A8, CLYBL, F2R, GTPBP1, AKR1B10, KCNK2, ZNF860, ACTN2, GKN1, ZG16B, BACC1, SERPINA1, RRAD, TRIM36, ELOVL2, STAT1, SLIT2, ZDHHC11B, HUNK, TMEM178B, IFIH1, FGF11, SRGAP3, NFKBIZ, ADCY1, SERINC5, COL11A2, LNX2, APOL2, FAM13C, SRGN, SNCG, FHL1, DEF6, PLA2G3, GREM2, ZNF267, PIK3R5, ANXA8, RNF213, CXCL1, STAP2, HOXB9, ATP8A1, SLC11A2, NAALAD2, IL17RD, ACKR4, ZPLD1, DNAJC6, ARHGAP42, PSME2, COL7A1, EPS8L1, ART5, PDE1A, PTX3, ARHGEF40, MMP12, LRFN1, TMEM229B, ANO1, LGI2, SLC2A6, RAP1GAP, SLC9A9, MEI1, IRAK2, WDR17, SLC1A7, NMI, C3, GJB2, MCC, GRIK4, CD83, CD70, CSAG2, FGF18, ZFP2, SLC25A27, IFIT3, MED12L, MMP1, ITGB8, NMB, IL1RN, RCAN2, MDH1B, KCNG2, FLT3LG, LAMA1, HMGCS1, ANGPTL4, ST8SIA1, RNASE13, MX1, DHX58, RUNDC3B, BTN2A1, HEATR9, DGAT2, ADH1C, PILRA, NOS1AP, BDKRB1, PLA1A, FMNL3, SLC16A14, EPOP, RNF144B, DDX60L, LRRN3, FSTL4, CYP1B1, STAR, CACNA1I, CMKLR1, NAMPT, RCSD1, ACSL5, GPR146, MMP3, DDO, SLC6A17, LPAR3, GPER1, BRINP1, PTGS2, ALDH3A2, FGL2, TSPAN1, TMEM52B, NPY4R2, SYNGR2, NOCT, HLA-A, FZD10, ANO3, CCDC28B, CHD5, PAQR9, MEOX1, CLDN14, SH3TC2, ZC3H12C, LY6E, EPHB3, NFKB2, SELENOP, NFKBIE, GALNT16, SLC51B, IL20RA, OAS3, KPNA7, PID1, SLC7A7, DIO3, LYPD1, PAPPA, EPHX2, ZSWIM4, ADH1B, TSPAN12, PRELP, PTGFR, HORMAD1, CRYBG1, KYNU, PNMA6A, ZC3H11D, BEST4, ANGPTL7, PDCD1LG2, PBX4, ZNFX1, HIVEP3, MYPN, IL16, RNF19B, MAN1C1, MYBPH, NFKBIB, GCK, TLR7, SLCO2B1, SLC25A28, ATF3, ABI3BP, SYPL2, LRRTM2, LGALS9, PHACTR3, OAS2, NLGN3, AARD, ANKRD29, TAC3, GREB1L, TNF, GPR78, SYT7, FCGR1A, SLC14A1, HLA-F, NABP1, SORL1, C3AR1, PALM3, BBOX1, LAMP3, NPY4R, LYVE1, TLR1, KCND3, RSPO3, MST1R, DLL4, PTPRO, TRIM47, STON1, B4GALT1, PADI2, RTKN2, LDHD, RBM47, CEBPA, EPHA7, EHF, CD58, NFKB1, PGA5, L3MBTL4, LIF, TM4SF1, NOG, ZMIZ2, MSC, ELOVL7, EML5, IFIT5, SSMEM1, ABCG4, JAK3, HECW2, LCP2, CXCL10, HELZ2, PDE4B, PANX1, RASL11A, DNM3, F2RL1, BST2, TLR3, WFIKKN2, MEGF11, TDRD6, RGS2, OMG, ANO9, GDPD5, PATL2, USP43, PARP9, CXCR4, HCK, CCL20, IFI44, PARP14, ZNF296, TNIP3, NKX2-3, PPP1R13L, CNGB1, PIM3, FAHD2B, HERC6, TGM1, TNFRSF25, SAA1, TDRD7, CPNE4, SLC35G1, ERN1, TP63, MMP8, G0S2, SLC38A11, SLC39A8, IMPG2, TNFRSF19, CCDC85A, STRBP, ATCAY, RSAD2, NKX3-1, MAFF, SQLE, OMD, SMIM10L2A, CCR1, TMEM100, TPPP, PRKG2, LRP2, ADCY4, B3GAT1, GCH1, IER3, GPR63, CHRM3, TBC1D8, HSPA6, CLDND2, TRIM21, STAT5A, CGNL1, ST6GALNAC3, PPP1R14A, TREML4, UBL4B, SP110, TNC, RIGI, IFI30, SAMD9, MTSS1, HGD, RIPK2, TIMP4, LIMD2, HAP1, ISG20, SCN2A, TAP2, FDCSP, PPM1E, NINJ1, DCHS2, SLFN5, ANKRD37, GOLGA8G, CPA4, AGTR1, SLC27A6, STX11, PIWIL4, PREX2, TSPAN15, IL1B, NFKBIA, CHI3L2, DKK2, TMEM132A, SFTPD, STARD10, RHBDF2, PSMB8, SLC40A1, CXCL5, SEMA3D, FAM110B, RHBDL2, EXOC3L4, SCN4B, ALK, TRIL, WTAP, C5orf15, MYH2, NKD1, JUNB, S100A3, HSD17B14, IL21R, GRIN1, IL3RA, PHACTR1, AKR1B1, CXCL8, MALL, PLEK2, PLEKHA7, CMPK2, BMAL2, GBP4, LRP1B, ANKRD55, KCNS2, ANKRD1, TRIM14, PRR15, CXCL2, SAMD9L, KIF26B, CBLN3, CCDC194, IL11, NOTUM, ADH6, MLKL, KNDC1, MAP2K6, CD74, SOD2, TMEM38A, LRFN5, SLC7A14, STMN2, CTSS, CSAG3, CD274, PLSCR1, RNASE7, XAF1, TOGARAM2, DIRAS2, RUBCNL, P4HA3, PRRG3, CX3CL1, CYP1A1, TNFRSF8, KLHL38, SLC38A3, GALNT9, LST1, VCAM1, KCNIP3, ANXA8L1, MTFP1, MGARP, PGA3, DAXX, ACHE, UNC5D, SCTR, IMPA2, SESN3, SCN11A, RYR2, PDZK1IP1, DCLK3, MPV17L, GSTM5, PDGFD, DPEP2, IRF1, DDIT4L, TRAF2, RASGRP1, PITX1, KCND2, FSTL3, SH3TC1, ALPK2, WWC1, RGS6, CTAGE1, TNFSF14, PLPPR4, CTXND1, C8G, TMEM217, ADCY10, SLCO2A1, NSG1, GPD2, MCHR1, TRIM25, DEPP1, LAMB3, GSTA4, ADAMTS4, RFLNA, MYBL1, TSPAN33, TMEM200C, PRRG4, RASL12, HTR7, SORBS1, TRAF1, PTGIR, BTN2A2, ADAR, PLK2

Column: gutjnl-75-10-s011.xlsx-ltb-Unnamed_0
Genes (41): CLDN1, NFKBIA, WWC1, NFKB2, SLC28A3, TNFSF14, OR2I1, TRAF1, TYMP, CTSS, CXCL10, IL32, CD24, CXCL5, TNFSF15, LGI2, DGAT2, CXCL2, OASL, SOD2, EGLN3, IL34, ICAM1, CHI3L2, RSAD2, TRIM47, NFKBIE, PKD1L1, TAC3, NFAM1, ANKRD34B, SLCO2A1, IL4I1, RELB, IL27RA, BIRC3, TNFAIP3, ANKRD1, PLA2G4C, DLL4, VCAM1

Column: gutjnl-75-10-s011.xlsx-tgfb-Unnamed_0
Genes (291): MALL, LDLRAD4, ADAM19, KLHL4, CX3CL1, MFAP2, RASGRP3, SALL4, CST1, DIRAS3, RIMS1, LUZP2, SLFNL1, INHBE, NUAK1, FZD8, KSR2, KANK4, ADH1B, SLC7A8, PLOD2, FRMD5, TPM1, SCG2, HTR1D, DNAJC12, ANKRD33B, ADRB2, BATF2, CAPN6, NOS1AP, SNAP25, DOC2B, SEMA3C, NPPB, TMEM179, FOSB, CNN1, LCE3D, RTN4RL1, CHRNA9, SGCG, ITGA9, KCNN4, ACTA2, MMP10, CH25H, ADAMTS16, MDFI, ODAPH, SCX, FIBCD1, RASSF9, ICOSLG, MYCT1, GRIA1, SPC25, PLAT, FGFR4, P4HA3, HBEGF, OAS3, SYT16, MYO7B, PIK3AP1, KCNB1, TIMP3, EGR2, OLFM2, KCNQ3, CDHR3, NREP, MAN1C1, PABPC4L, WNT5A, ADAMTS1, TBC1D8, ADH1A, TRANK1, NOX4, SMOC1, TNC, MRGPRE, SCTR, PADI2, COLEC12, CPA6, MANSC4, PRC1, CILP, ERVMER34-1, CDK18, NEDD9, NEBL, SERPINE1, ESPL1, HOXB9, ASIC2, AFAP1L2, PLXDC2, TSPAN33, IL22RA1, VCAM1, ACTC1, SEMA7A, SLC47A1, ACTBL2, PMEPA1, ALOXE3, SLC22A3, CCL8, KL, ADAMTS6, NEIL3, KIAA1755, ADRA1B, FGF18, CCN2, RASL11A, HAP1, CENPA, CHST6, PRRT2, IGF1, PTPRH, GUCY1A1, NABP1, E2F8, PLEKHA7, FAM107A, LRRC15, KIF18B, CCDC102B, IFIT1, TYRP1, SEMA6A, TLL2, LEFTY1, MAMDC2, C1QL1, COL22A1, OMG, EFNB2, LRRN4CL, HAAO, CDH3, SQOR, SECTM1, IL7R, CD1D, PI16, ELANE, BMPER, SH3TC2, TREM1, SLC2A12, DPT, IL11, MPP4, PLEKHG4, STUM, IFI44L, CALB2, ADGRF4, ESM1, PLN, CTHRC1, UCN2, CIT, SH3GL3, PBK, CEMIP2, RAB39B, DIO2, LPAR5, CLDN14, ATRNL1, LAMC2, TAGLN3, P2RY14, DMRTA1, KCNK9, CLEC3B, HMCN2, PPP2R2C, TGFBI, MYOM3, PLCD4, IER3, FGF13, PRR5L, LMTK3, ATP8B4, C5orf46, FSTL3, LEFTY2, TNXB, COL25A1, DTX4, ITGB6, KCNH1, ALOX5AP, ISLR2, NEK2, XYLT1, KCNG1, FBXL22, SLC7A14, SLC5A7, B3GAT1, C1QTNF3, TNFSF18, AMIGO2, PMAIP1, IL6R, CSRP2, MKI67, PPP1R14C, IFIT3, PLPP4, TNFAIP6, ADH4, NXPH4, WNT11, PDE5A, COMP, ENC1, TRPC5, CTNNA2, TSPAN13, SLC6A12, SYNDIG1, SEC14L2, MYOZ1, SAMD11, CDKN2B, CAMK2B, ERG, FLT3, AREG, ZPLD1, C1QTNF2, APCDD1, ELOVL2, EPPK1, SLC7A4, IGFBPL1, IGSF10, CEMIP, IL21R, P2RX7, CSRNP1, CECR2, GZMK, HKDC1, INHBA, SERPINE2, FOXS1, ADRA2A, SYNE3, MUSK, GPBAR1, ELN, NKAIN4, NGFR, CNTN1, DKK2, UMODL1, SLCO2B1, ROS1, LRRC38, LINGO3, PRG4, HOMER1, CYP24A1, RHCG, GAL, SKIL, ADAM12, PRR15, ANOS1, KIT, FGF1, ADM, CLDN11, CSF1, DRAXIN, MYBPH, MX1, DACT1, P2RX6

Column: gutjnl-75-10-s011.xlsx-Overlapping_upregulated_genes-Unnamed_0
Genes (40): TRIM47, TNFSF15, CLDN1, LGI2, OR2I1, NFKBIE, TNFAIP3, WWC1, NFKB2, NFAM1, TRAF1, TAC3, RELB, ICAM1, DGAT2, IL4I1, CHI3L2, SLC28A3, RSAD2, TNFSF14, BIRC3, OASL, EGLN3, CTSS, IL32, TYMP, CXCL2, PLA2G4C, SOD2, IL27RA, ANKRD1, PKD1L1, CXCL5, DLL4, IL34, NFKBIA, VCAM1, CXCL10, CD24, SLCO2A1

Column: gutjnl-75-10-s011.xlsx-Overlapping_upregulated_genes-Unnamed_1
Genes (47): IER3, FGF18, RHCG, IL7R, NPPB, IL11, RASGRP3, MPP4, PLOD2, IGFBPL1, CDKN2B, DPT, IL21R, ZPLD1, NGFR, HBEGF, COL22A1, P4HA3, FSTL3, TSPAN33, CNTN1, C5orf46, SERPINE1, ENC1, ROS1, MMP10, PIK3AP1, HMCN2, TREM1, UCN2, NEDD9, CLDN14, TNC, HOXB9, CH25H, CTHRC1, PMAIP1, INHBE, ESM1, IFI44L, TNFAIP6, LAMC2, INHBA, PLEKHA7, CHST6, TNFSF18, SEMA3C

Column: gutjnl-75-10-s012.xlsx-Hoja1-Unnamed_0
Genes (33): LTBP3, IRF1, OLFM4, TFPI2, PROK2, EMP3, SOD3, EIF5A, PLAC9, PRELID1, JUNB, CFD, GPX4, FTH1, LTBP4, CHI3L1, EMILIN1, DUOX2, MMP3, CXCL2, TNFRSF1A, PHLDA2, S100A11, SELENOM, LTB, XBP1, MMP1, CCN2, S100A8, DUOXA2, ID1, APOE, DMBT1
